Paper: PMC6625080
Gene lists read by software from the paper's tables and supplementary files (Rummagene). Names were converted to human gene symbols, whatever the organism studied; row order is not kept.

Column: 12960_2019_391_MOESM1_ESM.docx-2-Search_ID
Caption: A systematic search strategy (Additional file **1**)  Search stratgey of the study. (DOCX 34 kb)
Genes (19): FAU HTR1E PSMD1 RPS13 RPS15 RPS16 RPS17 RPS18 RPS19 RPS20 RPS21 RPS23 RPS24 RPS25 RPS26 RPS27 RPS28 RPS29 RPS5
